Gene lists read by software from the paper's tables and supplementary files (Rummagene). Names were converted to human gene symbols, whatever the organism studied; row order is not kept.

Genes (9): F9, F10, F8, F5, F3, F2, F11, ATP5PF, F7
Column: main.nxml-Table_1-Code

Paper: PMC11076978
